Paper: PMC9836296
Source: Rummagene, which extracts columns of genes from supplementary tables. Genes are given as human symbols even where the study used another organism, and not in the table's order.

Column: pone.0280203.s001.docx-0-S1_Table_Candidate_Genes
Caption: nine candidate genes (COMT, FKBP5, IL6, IL10, MAOA, NR3C1, OXTR, SLC6A3 and SLC6A4, see **S1 Table**)  Candidate genes.Based on GRCh37/hg19 coordinates.(DOCX)  Click here for additional data file
Genes (9): COMT, FKBP5, IL10, IL6, MAOA, NR3C1, OXTR, SLC6A3, SLC6A4
